Paper: PMC11617672
Source: Rummagene, which extracts columns of genes from supplementary tables. Genes are given as human symbols even where the study used another organism, and not in the table's order.

Column: main.nxml-Table_6-Items
Genes (6): CAT GPX1 GPX4 GSTA2 HMOX1 NQO1

Column: mmc1.docx-1-Gene
Genes (6): CAT GPX1 GPX4 GSTA2 NFKB1 NQO1
